Gene lists read by software from the paper's tables and supplementary files (Rummagene). Names were converted to human gene symbols, whatever the organism studied; row order is not kept.

Genes (32): TFPI2 ISM1 DDC FAM50B OBSCN NDN ABCA1 HOXA3 PEG10 HOXA5 GABRB3 DLGAP2 IGF2R PLPP2 NNAT PURG SDHD ABCC9 GLI3 FERMT2 PTPN14 SLC22A2 SLC38A4 PEG3 KCNK9 NKAIN3 PON2 PKP3 UBE3A ZIC1 FOXF1 GATA3
Column: pone.0049462.s002.doc-0-Imprinted_genes
Caption: genes as up-regulated in primary human liver tumour samples and/or HCC cell lines (see **Table S2**)  List of significantly up- or down-regulated imprinted loci in human HCC. (DOC)  Click here for additional data file

Paper: PMC3493531
